Paper: PMC7364909
Source: Rummagene, which extracts columns of genes from supplementary tables. Genes are given as human symbols even where the study used another organism, and not in the table's order.

Column: cjh-40-07-561.nxml--抗原
Caption: 由**表4**  跨系抗原及干/祖细胞抗原表达例数CD34HLA-DRTdTCD13CD33CD56CD117
Genes (5): ANPEP, CD33, CD34, KIT, NCAM1
